Paper: PMC12506118
Source: Rummagene, which extracts columns of genes from supplementary tables. Genes are given as human symbols even where the study used another organism, and not in the table's order.

Column: bmjno-7-2-s001.docx-0-
Genes (14): RPS20, RPS23, RPS25, RPS21, RPS18, RPS5, RPS19, RPS13, RPS15, PSMD1, RPS24, RPS16, RPS26, RPS17
